Paper: PMC6702640
Source: Rummagene, which extracts columns of genes from supplementary tables. Genes are given as human symbols even where the study used another organism, and not in the table's order.

Column: db190128.nxml--HIPs
Caption: obtained from CHI Scientific (Maynard, MA) at a purity >95% and are listed in **Table 2**  Peptides used in the studyHIP1HIP2HIP3HIP4HIP5HIP6HIP7HIP8HIP9HIP10HIP11HIP12HIP13HIP14HIP15HIP16
Genes (12): AP2A2, CBS, FICD, HAP1, HIP1, HIP1R, MAGEA3, OPTN, PRPF40A, PSMD8, UBE2K, ZDHHC17
